Paper: PMC9346602
Source: Rummagene, which extracts columns of genes from supplementary tables. Genes are given as human symbols even where the study used another organism, and not in the table's order.

Column: jpsa-59-247.nxml--Target
Genes (15): B2M, DEFB4A, HPRT1, IL10, IL13, IL17A, IL1B, IL2, IL22, IL4, IL6, LITAF, PTP4A3, TJP1, TLR4

Column: jpsa-59-247.nxml--Unnamed_0
Genes (13): DEFB4A, IL10, IL13, IL17A, IL1B, IL2, IL22, IL4, IL6, LITAF, PTP4A3, TJP1, TLR4
